Paper: PMC6428198
Gene lists read by software from the paper's tables and supplementary files (Rummagene). Names were converted to human gene symbols, whatever the organism studied; row order is not kept.

Column: v1.xml-Table_1-Selected_therapeutically_relevant_genomic_alterations_in_NSCLC
Genes (10): AKT1 ALK BRAF EGFR KRAS MET PIK3CA PTEN RET ROS1
